Paper: PMC7793473
Source: Rummagene, which extracts columns of genes from supplementary tables. Genes are given as human symbols even where the study used another organism, and not in the table's order.

Column: cancers-13-00027.nxml--Protein
Caption: in distinguishing between d-fVSCC and progVSCC samples and between VSCC and normal vulvar tissues (**Table 1**)  The list of 23 differentially expressed proteins (DEPs) identified in the iTRAQ experiment and confirmed using PRM analysisp-ValueHMGA2ANO1PRTN3UBE2CKRT18S100A12PTX3RUNX1PADI2ISG15ABCC10IFIT3IDO1PTPMT1MX1KRTDAPOGNA2ML1EDEM2ABI3BPPRELPCSTASPRR3
Genes (23): A2ML1 ABCC10 ABI3BP ANO1 CSTA EDEM2 HMGA2 IDO1 IFIT3 ISG15 KRT18 KRTDAP MX1 OGN PADI2 PRELP PRTN3 PTPMT1 PTX3 RUNX1 S100A12 SPRR3 UBE2C
